Paper: PMC8883713
Source: Rummagene, which extracts columns of genes from supplementary tables. Genes are given as human symbols even where the study used another organism, and not in the table's order.

Column: 12864_2022_8321_MOESM1_ESM.docx-5-Genes
Caption: The ROH approach identified **1**  Additional file 1
Genes (15): CCNY COPG2 DENND5B EBF2 EFHC2 FSIP2 INAFM2 MEX3B MRPL36 PFKFB1 RAD21 SEMA3D SKAP2 SOCS2 USP32
